Paper: PMC7027972
Gene lists read by software from the paper's tables and supplementary files (Rummagene). Names were converted to human gene symbols, whatever the organism studied; row order is not kept.

Column: 41477_2019_560_MOESM3_ESM.xlsx-S24-Unnamed_1
Caption: 66 Gb (775.68X) (C. atmophyticus) raw data were generated using Illumina technology (Supplementary Tables **1**)  Supplementary ST 1–37
Genes (40): ADARB1, ATM, ATR, ATRX, BRCA1, BRCA2, DMC1, DNA2, EXO1, FEN1, HFM1, LIG4, MLH1, MLH3, MND1, MRE11, MSH2, MSH3, MSH4, MSH5, MSH6, MUS81, PMS1, PRKDC, PSMC3IP, RAD17, RAD50, RAD51, RAD52, REC114, REC8, RTEL1, SLC39A1, SLX4, SMC5, SMC6, SPO11, TTK, XRCC4, XRCC6
